Paper: PMC9719550
Gene lists read by software from the paper's tables and supplementary files (Rummagene). Names were converted to human gene symbols, whatever the organism studied; row order is not kept.

Column: 41419_2022_5426_MOESM2_ESM.docx-0-Gene
Caption: extract RNA from various tissues and cells. The primers are displayed in Supplementary Table **S1**  Supplementary Table
Genes (5): GAPDH, METTL3, MBNL1, BUD13, CDK12
